Gene lists read by software from the paper's tables and supplementary files (Rummagene). Names were converted to human gene symbols, whatever the organism studied; row order is not kept.

Genes (8): F9, F2, ATP5PF, F10, F3, F8, F7, F5
Column: 12920_2024_Article_2078.nxml-Table_1-Family; 12920_2024_Article_2078.nxml-Table_2-Family_ID; 12920_2024_Article_2078.nxml-Table_3-Family

Genes (7): AUTS2, HERC2, COL4A2, LOXHD1, CDH3, SYNE1, POMGNT2
Column: 12920_2024_Article_2078.nxml-Table_2-Gene; 12920_2024_Article_2078.nxml-Table_3-Gene

Paper: PMC11705921
